Paper: PMC7700884
Gene lists read by software from the paper's tables and supplementary files (Rummagene). Names were converted to human gene symbols, whatever the organism studied; row order is not kept.

Column: mv-v26-757.nxml--Gene
Caption: other ocular anomalies, or part of a broader syndrome; isolated cases are relatively rare (**Table 1**)  Genes associated with Peters anomaly*B3GLCTCDH2COL4A1CYP1B1DOP1BFLNAFOXC1FOXE3HCCSNCAPG2NDPPAX6PITX2POMT2PITX3PROCPTCH1RERESLC4A11TFAP2AWDR37WFS1
Genes (22): TFAP2A, CDH2, NCAPG2, PITX3, CYP1B1, COL4A1, RERE, DOP1B, PROC, FLNA, FOXE3, NDP, WFS1, PITX2, PTCH1, PAX6, SLC4A11, POMT2, HCCS, FOXC1, WDR37, B3GLCT
